Paper: PMC12240202
Gene lists read by software from the paper's tables and supplementary files (Rummagene). Names were converted to human gene symbols, whatever the organism studied; row order is not kept.

Column: tvst-14-7-6_s001.xlsx-Table_S2-Table_S2_The_druggable_proteome-wide_summary-data-based_Mendelian_randomization_analysis_in_the_discovery_sample
Genes (977): FCRL3, CCL28, CHST11, GSTO1, ALDH2, MRC1, FOLR2, SFRP4, CHL1, MINPP1, GPC5, FBLN1, LYZ, SERPINB8, LRP8, ANGPTL1, PLA2G2A, MASP1, QSOX2, CD5L, ENPP7, ATRN, VASN, GFER, SEMA3E, TLR3, CAMP, MAP3K3, SERPINB4, MANF, BCHE, STC1, ALDH1A1, CCNH, PTHLH, LILRB1, MMP1, NPNT, CCL7, GSR, UGT1A6, ESAM, MMP19, SELL, NEK7, OLFML3, NQO1, ADM2, BOLA3, CCL5, NPTX2, TGM3, SGK3, BPIFB1, FJX1, HSPA1A, DLK1, BCAM, APOL1, DKK1, PSMB9, KLK10, SPARCL1, HSPA1B, EPHA4, SCUBE3, LY75, ACE, FABP1, IL5RA, LECT2, CASP3, DPT, CDH5, HTN3, FGG, SNAP29, CEL, STAT3, AOC2, DKK3, MDK, TRIO, CREG1, GRN, PDGFRA, TAC1, LIFR, HAPLN1, PSAP, CR2, FGL2, SIGLEC1, CHIT1, CLPS, CSF2RB, BOC, GSTZ1, MMP16, TINAGL1, SULT2A1, LRIG3, COMP, PTPN7, CTSF, ADH1C, IL22RA2, HEBP1, RTN4R, ITIH5, NRXN3, F5, SIRPA, PLXNC1, PLAT, AGER, SPINK4, IGFBP4, STAT6, FGF23, SERPINB13, APP, HP, ENTPD1, DNAJB11, GAA, SIGLEC9, IGFBP1, MAP2K1, ALDH6A1, ANGPT2, PTN, FCER2, ROR1, PNLIP, NUCB1, APOB, RNASE2, APCS, CXCL12, CPN2, WFIKKN1, COL15A1, SFRP1, IL1RN, IGFBP7, GIP, SORD, LAMC2, MGP, GNRH2, CCL19, DMKN, BTC, TNFRSF11B, MAPK9, IRAK4, IL2RA, C1QL1, IL17B, HGFAC, MCL1, SERPINA11, METAP1, LAG3, PI3, RPS6KA1, C2, JAG1, KLK12, LCN1, PRTN3, MATN3, F2, ICAM1, KLK11, APOC3, EDAR, ELANE, PDE5A, CRISPLD2, CCDC80, FOLR3, GGH, SLAMF7, SAA4, LDHA, DDOST, HSD17B14, CXCL5, HBEGF, DUT, C1S, PRSS27, F10, OXT, PCYOX1, TNFSF15, CA10, TEK, ARSA, PIP, PMEL, AKR1C3, NTRK2, FASN, IGFBP3, CCN5, IL18RAP, DCLK1, NT5E, ADA2, OMG, C7, SEMA4D, CCL25, CLEC11A, TFRC, GSTM1, ENTPD6, KLK8, CRP, CHST9, SHBG, PDGFRL, PRSS8, CTSB, PLA2G7, SHH, MUSK, LPO, HGF, APOA4, CCL17, PCSK7, FGL1, IGFALS, SELE, NECTIN4, GGPS1, CX3CL1, TPSAB1, S100A7, C8G, PREP, RELT, NLGN1, FBP1, TNFSF13B, SERPINA9, IL36R, EFEMP1, GSTA1, SERPINF2, ADIPOQ, NBL1, CD200R1, CD14, DEFB104A, LCT, MRC2, AGRN, ADAMTSL1, THBS2, REG1A, LGALS9, RSPO3, KIT, FAS, FCGR2A, COL6A3, LINGO1, NMB, CCL18, IL20RA, MMP13, LY9, GREM1, CCL22, QDPR, AHSG, HDGF, EFNA5, PPIL1, PNLIPRP2, SFTPD, LBP, FGF2, CPB2, ENPP5, IL6R, MST1, ANTXR2, MPO, NCAN, CLSTN1, BPHL, CES1, APOBEC3G, CBLN4, CFHR4, CNTN1, IL1R2, IL16, A2M, CBLN1, PGLYRP1, LILRB5, APOF, ICAM4, IL22, ADGRG1, WFDC2, NLGN2, ASGR1, IGF1R, CCL16, IL1R1, CD177, SMOC1, LGALS3BP, LRRC4C, POSTN, VIT, SLAMF6, CBR1, GPNMB, IL12B, IL2RB, APOA5, RNASE1, CRH, CCL3L1, KYNU, GUSB, TNR, ACP1, IDO1, HPSE, REN, SCGN, VWC2, POGLUT1, PLEK, EPHA2, SMPDL3A, CST1, GZMM, SIAE, ULK3, PNLIPRP1, BRD2, CHRDL2, COL6A2, MFAP2, UPP1, CCL11, SERPINA10, ACP6, LAP3, PCOLCE2, CALCB, C1RL, LCN2, MLN, TFF1, BCAN, PROK2, NOTCH3, IL33R, BPIFA2, ITIH3, CRTAC1, SFTA2, ANXA2, LGR5, TXNDC12, CPZ, CST5, COL10A1, HYAL1, CFH, C5, CFHR3, FCN1, FOLH1, CD58, BRSK2, CXCL6, TIMP3, SLIT2, MUC16, IGLL1, CA13, KLK13, HABP4, PF4, PPT1, PENK, SERPINE1, SERPIND1, CST4, BTD, NQO2, TNFRSF1A, CPA4, FCGR3B, SCGB3A1, SIRPG, IGSF8, EBI3, CNDP1, C1QTNF9, EGF, RSPO1, HAPLN4, EPHB1, CAPN2, ADH7, COL1A1, FSTL1, BTNL8, SIRPB1, HLA-DQA2, ADAMTS13, MATN4, MSMP, TREM1, REG3A, NAXE, CFHR5, FGFBP3, CBR3, RRM1, GPC6, CRIPTO, TFF3, HSP90B1, CCL8, PLTP, SAA2, CXCL11, COL9A1, KLKB1, SECTM1, PDGFRB, CNTFR, CRHBP, SEMA6B, PRSS3, CXCL1, H6PD, APOC1, CR1, NTRK3, PYGL, PRKCB, CA12, BTN3A3, CCL3, B4GALT1, EPHB4, C9, LGMN, EGFLAM, ISG15, SERPINA4, MMP2, NEU1, MFGE8, ITLN1, BDNF, CFB, CCL21, A1BG, CTRB2, KL, HPGDS, CTRB1, PCSK9, GREM2, ITIH1, CXCL9, IL15RA, SNCA, C3, LILRA5, CRLF1, CD72, HMOX1, AMY2B, ENPP2, CAMK2D, CD68, GNLY, NEGR1, ST3GAL1, BST1, LGALS3, AKR1A1, CST2, CD160, PLAU, GZMK, PRCP, FRZB, TYRO3, TSG101, ACP5, VIM, CFI, PGLYRP3, GSTM3, WIF1, CDNF, LEAP2, IGFBP6, CA6, NCR1, KIR2DL3, SELPLG, C4BPA, CST7, COL3A1, CTSZ, THSD1, NTN4, TCN1, ANGPT1, CNTN2, CD8A, ALPG, GSS, INHBB, CD200, SPON2, SELP, THBS3, CD33, ADH4, NTNG1, COLEC10, COL2A1, TLR1, IL11RA, FMOD, PLAUR, ANXA1, RETN, PGD, PARP1, EPHA10, UBE2N, IHH, ROR2, CSK, COCH, ENGASE, ADH1A, GSN, SULT1A3, SERPINE2, CDCP1, ENG, AZGP1, OPCML, SPOCK3, ALDH3A1, CHI3L1, MATN2, CPQ, EPHA1, FER, MAPK3, TWSG1, RRM2B, CD46, COL18A1, TLL1, SPINK2, ISLR2, CD274, KLK3, CSF1R, EGFR, AFM, PAM, UCMA, IFNGR1, PDGFD, PATE4, PNP, NOG, FLRT2, MSMB, LHB, RNASET2, ZG16, MMP9, IGFBP5, CELA2A, PPIH, LEFTY2, PTGDS, PF4V1, SFTPB, IFNAR1, APOE, FKBP4, CILP2, CTSE, A2ML1, GDF15, IGF2R, CD55, NFKB1, HSPG2, KIR2DL4, KNG1, GNS, RNASE6, CHRD, CFHR1, PLA2R1, APOA1, FAP, FAM20A, CPXM1, BOLA1, CHI3L2, COMT, SPP1, CYTL1, FABP4, DPEP2, GSTP1, FABP2, C1QC, PPIC, HTRA1, MBL2, FCN2, GNPTG, BPI, PAK4, KLRB1, GC, SPOCK2, SEMA3C, TNFRSF1B, FAM3B, RECQL, CD59, CD109, THBS4, PLCG2, LRRC4B, PTGFRN, REG3G, S100A12, IL18R1, CD300C, NAAA, ALCAM, FCRL4, MAPKAPK2, SDF2, PLA2G12B, COL6A1, CLEC4C, SCUBE1, PPID, LUM, ENDOU, DEFB4A, KLK14, LEPR, PROS1, RNASE3, FGR, ART4, SPINK5, DEFB1, SPINT2, PRKCA, MAPK8, TPP1, CAT, OMD, BPNT1, CYB5D2, TIMP2, GLB1, TIMP4, TG, CST3, TNFSF14, CCN4, SERPINA12, ENPP6, EPO, ADAMTS5, KIRREL2, F13B, SLPI, REG4, AOC1, NRP1, LILRA6, CCL27, CA1, PGLYRP2, INHBC, PXDN, WFIKKN2, DEFA5, TFF2, SMPD1, CHGA, ASPN, CHAD, PTPRS, CRTAM, CFHR2, FLT1, VWF, GSTT2B, GAPDH, SRGN, CPB1, RSPO4, MARK3, ERBB3, PYY, APOH, PKLR, IL17RA, ALOX15B, EGLN1, TFPI2, NOTCH1, CTSS, NCAM1, SERPINB1, FGFR1, FLT4, NTM, CTSH, GHR, ACAN, REG1B, OLR1, NID1, C1QTNF5, OGN, TNFRSF21, SOD3, NID2, HSPB1, TAPBPL, PDE4A, TF, PIGR, CA3, IL9, TNC, TNFSF8, DAPK2, INSR, QPCT, CCL14, NAGLU, ASIP, LDHB, SIGLEC6, MET, CXCL16, TNFAIP6, SCG3, CD300A, TGM2, UGT1A1, IL1RAP, MFNG, TNFSF12, GUCA2B, SERPINF1, CD4, CXCL10, CEACAM8, SPINK1, LTF, FCGR3A, NPPA, MFAP4, ADH5, SPINK6, GLO1, TNFRSF19, PTPRJ, FGFR3, DPP7, IL7R, CTSD, COL11A2, MANBA, LOXL3, SPINT1, NOTUM, CD209, ERAP1, TNXB, TTL, PCSK1, AMBP, EPHB2, RIPK2, F11, GZMA, PCSK2, VEGFA, LIPN, C1R, EMILIN3, SAA1, FCRL1, VWA2, VEGFC, ECM1, CFD, AMY1A, CST6, GP5, GSTM4, MAPK12, SERPING1, DPEP1, EPHA5, GPX7, PPIE, LILRA2, BMPER, MIF, CD36, CA8, IFNL3, RNASE4, TLR2, FCRL6, BMP1, LGR4, NCR3, GKN2, TEC, KDR, ALDH3B1, ITIH2, CRISP2, IL12RB1, FKBP1B, F7, ADH6, CNP, PRSS22, LILRA4, SEMA3G, FN1, LILRB2, EDIL3, CPM, TIE1, RET, PDCD1LG2, FBLN5, HHIP, DKKL1, SYK, SERPINA3, PZP, FSTL3, IGFBP2, TNFRSF17, LTA, FCN3, ENPEP, EPHB6, PDK1, AGRP, ITGA2, SMOC2, MMP8, TCN2, HAGH, IL6ST, RBP4, ATP1B2, TGFBI, VSIR, OLFM2, C6, INHBA, GLUL, KLK7, BTN3A1, CD163, THBS1, SIGLEC12, NTN1, GAS6, CACNA2D3, CCL23, CTSV, S100A9, CHST4, NPW, CNTN4, MSR1, SERPINB5, GZMB, PSMB1, MVD, GP1BA, MYOC, AGT, FKBP7, CA11, POR, RNPEP, NNMT, P4HB, ANG, NELL1, ITIH4, CD48, NPPB, SIGLEC5, PCOLCE, PSMB4, PTK7, BMP7, CHST12, MIA, DSCAM, VWA1, SERPINA5, IBSP, SIGLEC7, TGFBR3, ICOSLG, ESM1, FSTL4, AMY2A, ANGPTL3, ALB, MAPK13, PRKCSH, SPINT3, PLG, FCGR2B, SERPINA1, ACVRL1, PROC, APOM, SPHK1, LRPAP1, CLEC3B, FGFBP1, HRG, MMP7, CD7, NTF3, ADAM23, RPN1, OBP2B, MAP2K3, GPC1, MMP10
